Paper: PMC11529751
Source: Rummagene, which extracts columns of genes from supplementary tables. Genes are given as human symbols even where the study used another organism, and not in the table's order.

Column: jitc-12-10-s002.xlsx-Supplementary_Table_2-Supplementary_Table_2_The_information_of_Mitochondria_and_PCD_genes
Genes (568): TICAM2, ATP2A1, SERINC3, GFRAL, MYBBP1A, MUL1, NKX3-1, TXNDC12, ANXA6, AGT, SYVN1, ARHGEF2, SEPTIN4, MAP3K5, SERPINE1, IL4, DAB2IP, CTH, TCF7L2, GNAI3, P4HB, PHIP, TNF, PAK2, TRAF7, APAF1, ZNF385A, FGFR3, CYP1B1, USP28, PTGIS, SIRT1, NANOS3, ERCC6, ZNF205, VNN1, IFI27, FNIP2, SRPX, SOD1, NMT1, YWHAQ, MCL1, BCL2A1, TMEM161A, STK3, VDAC2, PTPRC, PIK3R1, CD28, HRK, TIMM50, GABARAP, BRCA1, XBP1, BAD, PF4, CYLD, NDUFS3, PARK7, FAM162A, SMAD3, IFI27L1, POLB, ERP29, NONO, CDKN1A, CD70, PPARD, GSKIP, MAPK9, FADD, SIAH1, BCL2L14, PIDD1, YBX3, DEDD, TP53BP2, ERO1A, SNW1, PRKRA, BLOC1S2, AGTR2, PARP1, IL7, TAF9, CSF2, RPL11, YAP1, GZMB, TNFRSF1A, BID, UACA, RNF183, HIPK1, ING5, HIP1, ARRB2, SFRP2, DIDO1, PPIF, EPHA2, MAEL, CD24, SELENOK, NUPR1, ICAM1, YWHAH, HIC1, TRIM39, POU4F1, TGFB1, PML, MUC1, PRKDC, TP53, LTBR, CDIP1, CREB3L1, CTNNA1, NDUFA13, BNIP3L, FZD9, MAP2K5, GCLM, DYRK2, USP47, TRIM32, BAK1, UBE4B, PLEKHF1, TAF9B, ZC3HC1, BAG5, DAPK1, BBC3, STK11, DDIT3, PLSCR3, IL1B, GATA1, PAWR, CAAP1, ZSWIM2, CASP3, CSNK2A2, MNT, MSH2, BCL2L11, BIK, SCN2A, PPP1CA, TNFSF10, PPIA, FGA, BMF, FASTK, HTRA2, ITGAV, RPS3, GGCT, BDKRB2, NCK2, AIFM1, NOS3, CD44, IL12A, EIF2AK3, RBCK1, RACK1, BRCA2, FGG, CASP1, CUL2, PPP3R1, PPP2R1B, DEDD2, SST, QARS1, CD27, MFF, PRKCD, YWHAZ, CASP9, IFNB1, UMOD, SGPL1, GSK3B, TFPT, DDX5, DBH, FGFR1, PYCARD, CEBPB, MELK, BTK, LCK, TMC8, IL19, BCL2L12, NME5, HIPK2, NR4A2, TRADD, DELE1, NCK1, HMGB2, TNFRSF10B, TRIB3, HSPA1B, PHLDA3, S100A8, JAK2, DPF2, IL2, PRKN, CX3CR1, FBH1, KRT18, IL1A, HRAS, ZNF385B, NOG, SSTR3, GSDME, DAPK3, FYN, BAG3, NOX1, WWOX, POU4F2, FBXW7, DDIAS, FGF10, PDCD5, KITLG, FIGNL1, TLR4, AKT1, BCL3, DDX47, IFI6, CAV1, DIABLO, RNF41, KRT8, APPL1, SHISA5, INS, ITM2C, NGF, INCA1, CUL4A, SHH, GHITM, TOPORS, TRAF1, HYAL2, STK4, FAF1, HSPA1A, RIPK3, TMEM109, CREB3, PDCD10, SKIL, TLR3, PDK2, HIF1A, DAP3, BECN1, HIP1R, PTPN2, ERN1, CRADD, UBE2K, TMBIM6, CASP8, CRH, BMPR1B, DDIT4, ACAA2, RET, ADORA1, TMEM117, ABL1, P2RX4, TM2D1, CD3E, IL6R, MDM2, CUL5, ATP2A3, SENP1, PIAS4, NHERF1, CASP5, G0S2, ITGA6, SNAI1, RPS7, CTSC, SRC, BOK, PTEN, GDNF, HINT1, CD74, PCGF2, TIMP3, BRSK2, PPP1R13B, ARL6IP5, CCAR2, FXN, IL33, INHBA, IGF1, ATF3, ATM, YWHAE, EDA2R, PPP3CC, ATP5IF1, GPX1, LGALS3, P2RX7, TFDP2, MADD, YWHAG, PSME3, PLAGL2, SH3RF1, RTL10, MAGEA3, HERPUD1, BCL2L2, WDR35, TPT1, MAPK8, PDK1, SORT1, DAXX, HSPB1, CD5, SOD2, STRADB, PIH1D1, ACKR3, LRRK2, GNAI2, RTKN2, TNFRSF1B, SIVA1, THBS1, SGMS1, DEPTOR, RB1, TMEM14A, CCK, HGF, CD14, NOL3, CHCHD10, GSTP1, ELL3, MPV17L, HNRNPK, ASAH2, CIDEB, GSK3A, INHBB, ERN2, LY96, ACVR1B, TP63, BCLAF1, HTT, ITPRIP, SELENOS, NFE2L2, BMP4, UNC5B, CASP10, TNFRSF10C, BDNF, COL2A1, TICAM1, BMP5, AR, CASP8AP2, NFATC4, BIRC6, CD38, ITPR1, MSX1, SCG2, PTTG1IP, SFPQ, SCRT2, EYA2, RHOT1, STX4, MAPK8IP2, LGALS12, NLE1, UBQLN1, CXCL12, HYOU1, DAPK2, PDCD6, BCAP31, STK25, TERT, HDAC1, SLC25A5, EP300, CUL1, PTPN1, RNF186, BCL2, PEA15, EYA1, JUN, BCL10, RAF1, BNIP3, PINK1, PMAIP1, IFNG, COA8, FIS1, DNAJA1, PTPMT1, FEM1B, STK24, SFN, PTH, E2F1, CIB1, PRODH, SGPP1, ZDHHC3, TYROBP, IL20RA, MARCHF7, BCL2L10, TFDP1, CHEK2, CASP12, TRAP1, ITGAM, TRAF2, CASP4, FAS, PRKCA, E2F2, FHIT, TMEM102, SIAH2, SP100, MLLT11, CHAC1, PSEN1, URI1, SNAI2, ZMYND11, CFLAR, MAZ, ACVR1, ENO1, NOC2L, AATF, MIF, PRDX2, STYXL1, GATA4, KDM1A, PAK5, RHOT2, RPS6KB1, TNFAIP3, PELI3, BAG6, BAX, PLAUR, DCC, AEN, ZNF622, RRP8, TNFRSF25, ARMC10, SFRP1, MMP9, EYA4, PSMD10, NGFR, EYA3, CRIP1, MOAP1, PARP2, DAP, RFFL, TGFBR1, WNT4, JMY, UBB, CX3CL1, PDIA3, PDX1, FGB, PPM1F, DNAJC10, MLH1, IFI16, MAPK8IP1, DDX3X, ATF4, DNM1L, RPL26, IFI27L2, TNFRSF12A, YWHAB, IVNS1ABP, RELA, GRINA, TNFRSF10A, RB1CC1, GPER1, NBN, TNFSF12, MSH6, FASLG, PERP, FSTL1, PDPK1, AVP, CTTN, SLC35F6, FAIM, IKBKE, CDKN2D, OPA1, ING2, NACC2, MKNK2, TMBIM1, BCL2L1, CUL3, PRELID1, CLU, TP73, MAPK7, TGFB2, TPD52L1, RNF34, FAIM2, ERBB3, RPS27L, S100A9, HMOX1, CSNK2A1, EPO, DAPL1, CASP2, TRIAP1, RIPK1, PPP1R15A

Column: jitc-12-10-s002.xlsx-Supplementary_Table_2-Unnamed_1
Genes (51): PRKACA, CASP8, NLRP3, CHMP3, TP63, NOD2, CHMP2A, GSDMD, PJVK, CASP6, CASP1, NLRP6, NLRP1, GSDMA, NLRP7, CASP4, GSDME, PYCARD, CYCS, CHMP7, BAK1, BAX, CHMP4B, CHMP6, IRF1, NLRC4, IL1A, GSDMC, GSDMB, HMGB1, PLCG1, TP53, CHMP4A, CHMP2B, IL6, ELANE, NLRP2, CHMP4C, CASP3, GZMB, AIM2, TIRAP, CASP5, IRF2, CASP9, GPX4, NOD1, IL1B, TNF, IL18, SCAF11

Column: jitc-12-10-s002.xlsx-Supplementary_Table_2-Unnamed_2
Genes (87): GCLM, AIFM2, GSS, TF, SLC39A14, HMGCR, G6PD, MAP1LC3C, PEBP1, ATG5, ACSF2, CRYAB, PCBP1, MT1G, BACH1, NOX1, GOT1, CYBB, NCOA4, SLC7A11, ACSL4, FTH1, PGD, FADS2, HSBP1, PTGS2, PCBP2, DPP4, AKR1C3, GLS2, TP53, TFRC, CS, FTMT, CBS, AKR1C1, ABCC1, ZEB1, MAP1LC3A, VDAC2, ACO1, ACACA, ACSL5, STEAP3, HMOX1, GPX4, SLC39A8, NFE2L2, NQO1, SLC1A5, SAT1, VDAC3, OTUB1, MAP1LC3B, KEAP1, SLC11A2, ACSL1, SAT2, CD44, HSPB1, ALOX5, FDFT1, CHAC1, PROM2, SLC3A2, PRNP, FTL, ATG7, ALOX15, SQLE, RPL8, LPCAT3, FANCD2, ATP5MC3, SLC40A1, PHKG2, CISD1, AKR1C2, GCLC, IREB2, EMC2, ACSL6, CARS1, CP, ALOX12, ACSL3, NFS1

Column: jitc-12-10-s002.xlsx-Supplementary_Table_2-Unnamed_3
Genes (365): CHMP4B, MTOR, CHMP4A, CAPNS1, ATG101, GNAI3, LAMP3, SUPT5H, SLC38A9, FZD5, VPS35, UBQLN1, PLK3, CSNK2A2, MT3, TRIM6, PRKAG3, KEAP1, TRIM65, TBK1, ATP6V0E1, DDIT3, PRKAG1, MTMR8, ATP13A2, SPTLC1, PHF23, WDFY3, GBA1, PYCARD, RRAGD, CTTN, MTDH, SREBF1, ADRA1A, ABL2, TMEM150C, FYCO1, TRIM8, SCFD1, ATG5, MAP3K7, ABL1, KIF25, EXOC1, HMOX1, ATP6V1H, TRIM21, PRKAB2, LEPR, PLK2, ATP6V0B, ATP6V1A, BAG3, FEZ1, UFC1, GSK3B, GSK3A, STAT3, GAPDH, KLHL22, LAMTOR4, DAPK1, ERN1, EIF2AK4, ATG2A, NUPR1, TMEM59, TRIML1, SNCA, UVRAG, TSC1, HIF1A, TP53, DRAM1, ATP6V0D2, SIRT1, RNF5, RRAGA, LAMTOR5, RAB3GAP2, BECN1, RAB7A, TBC1D14, SNX32, LACRT, PIK3C3, DDRGK1, RIPK2, VDAC1, SESN1, AKT1, PRKACA, STK11, TFEB, RASIP1, BNIP3L, HMGB1, ATG13, OPTN, DAP, HUWE1, MFN2, UBA5, PRKAA1, SREBF2, HGF, MLST8, USP13, PHB2, HSPB1, TRIB3, PIK3R2, FEZ2, C9orf72, RAB3GAP1, RETREG1, NOD1, SESN3, CDC37, TMEM39A, CISD2, LAMP1, IKBKG, WDR6, MTMR4, MTM1, USP36, ATP6V0A2, FBXL2, GFAP, MEFV, MAP1LC3A, RB1CC1, FBXW7, RUBCN, TRIM68, RUFY4, RAB39B, TRIM27, ZMPSTE24, VPS13D, ATG7, SVIP, PRKAB1, GPSM1, WAC, BNIP3, GATA4, MAP1LC3C, HTT, EIF4G1, PIP4K2C, IFNG, UBQLN4, ERCC4, LGALS8, PIP4K2B, ATF6, TRIML2, BCL2L11, RNF152, SH3BP4, ATP6V1C1, GPR137, RRAGB, BMF, RMC1, KDM4A, DAPK2, ROCK1, STUB1, GPR137B, TRIM22, EEF1A1, PSAP, AMBRA1, BCL2, FTL, ATP6V1C2, PIK3CB, LEP, NPC1, PIK3C2A, TSC2, MTMR3, BOK, STING1, PINK1, ATP6V0A1, PJVK, WIPI2, NEDD4, TP53INP2, IL10, RRAGC, UCHL1, MTCL3, ATP6V1E1, ADRB2, DEPP1, MAPK15, HSPA8, MFSD8, SH3GLB1, KDR, MTMR9, IFI16, WDR24, TAB3, ZC3H12A, TSPO, NLRP6, ELAPOR1, CDK5R1, MTCL2, IRGM, MAP1LC3B, WDR41, LAMTOR2, RALB, TMEM150B, CDK5, WASHC1, ATP6V1E2, TOMM7, HERC1, DNM1L, KLHL3, TRIM14, IL10RA, ORMDL3, CLU, FBXO7, UFL1, HTRA2, SPTLC2, EPM2A, NOD2, TPCN2, TEX264, SCOC, PRKD1, USP10, MAPK3, EXOC7, OSBPL7, PRKAG2, FLCN, NPRL2, ATP6V1G2, CASP1, RNF41, TRIM5, RHEB, PLEKHF1, SMG1, ATP6V1B1, SESN2, ATP6V1G1, SMCR8, TMEM150A, UFM1, HAX1, HTR2B, SNX5, VPS13C, TLK2, TP53INP1, BAD, DRAM2, DCN, RAB8A, QSOX1, SNX6, CPTP, WDR81, TRIM34, TICAM1, KAT5, FOXO3, TRIM38, PRKAA2, EIF4G2, MTCL1, NRBP2, TRIM13, DAPK3, EXOC4, PIM2, DAPL1, HDAC6, FOXK2, EEF1A2, SYNPO2, ATP6V0C, POLDIP2, MAPT, MAPK8, ULK1, CAPN1, ACER2, ZKSCAN3, SNRNP70, LRRK2, TBC1D25, SIRT2, PIP4K2A, PAFAH1B2, UBQLN2, IL4, CTSA, TMEM39B, VPS26B, CLN3, LAMTOR1, LAMP2, ITPR1, CASP3, DHRSX, TIGAR, DEPDC5, EXOC8, USP30, FTH1, PRKN, MID2, SQSTM1, CAMKK2, LZTS1, ATM, TAB2, PTPN22, LARP1, RPTOR, USP33, SEC22B, HSPB8, CALCOCO2, NCOA4, MET, ATP6V0E2, TPCN1, ATG14, FOXO1, ATP6V1D, RETREG3, TREM2, AUP1, HSP90AA1, EP300, LRSAM1, KAT8, LAMTOR3, PIK3CA, GOLGA2, STBD1, VPS26A, CLEC16A, ATP6V0D1, PARK7, FOXK1, ATG2B, ATP6V1B2, MCL1

Column: jitc-12-10-s002.xlsx-Supplementary_Table_2-Unnamed_4
Genes (94): BIRC3, VPS4A, SHARPIN, IFNGR1, GLUD1, JAK2, USP21, FASLG, CHMP4A, RIPK1, BCL2, CHMP2B, VDAC2, CAPN1, IL1A, SPATA2, BID, IL33, MAPK8, TLR4, NLRP3, CASP1, SQSTM1, EIF2AK2, HMGB1, BIRC2, CHMP7, FTL, STAT2, CHMP2A, ALOX15, XIAP, TYK2, FAF1, TNFSF10, TRAF2, FAS, STAT4, PLA2G4A, RNF31, MLKL, TRPM7, PGAM5, BAX, CYLD, IFNAR1, CAPN2, CHMP4B, VDAC3, JAK3, CFLAR, IFNB1, CHMP6, IFNAR2, IRF9, CAMK2B, CHMP1A, HSP90AA1, TNFRSF10A, IL1B, TNFRSF10B, STAT5A, STAT3, CHMP5, TLR3, TICAM1, PARP1, AIFM1, RIPK3, ZBP1, STAT5B, PPID, CASP8, PYCARD, VDAC1, RBCK1, TRAF5, IFNG, FADD, JAK1, TNFAIP3, FTH1, STAT6, SMPD1, DNM1L, TNF, CHMP4C, PPIA, TNFRSF1A, GLUD2, IFNGR2, CYBB, TRADD, STAT1

Column: jitc-12-10-s002.xlsx-Supplementary_Table_2-Unnamed_5
Genes (19): LIPT1, DLST, NFE2L2, LIPT2, PDHB, FDX1, DBT, DLD, ATP7B, ATP7A, CDKN2A, SLC31A1, GCSH, LIAS, GLS, PDHA1, DLAT, NLRP3, MTF1

Column: jitc-12-10-s002.xlsx-Supplementary_Table_2-Unnamed_6
Genes (6): AIFM1, OGG1, HSPA1A, ADPRS, RNF146, MIF

Column: jitc-12-10-s002.xlsx-Supplementary_Table_2-Unnamed_7
Genes (12): ATG7, RHOA, ATG5, RUBCN, RNF146, BECN1, MYH14, CDC42, CYBB, CTNNA1, UVRAG, CDH1

Column: jitc-12-10-s002.xlsx-Supplementary_Table_2-Unnamed_8
Genes (7): SLC8A1, MMP1, MPO, MIA, PADI4, CAMP, ELANE

Column: jitc-12-10-s002.xlsx-Supplementary_Table_2-Unnamed_9
Genes (219): AP1S2, SYTL4, LAPTM4A, CTSZ, CTSS, AP3M2, ARL8B, ASAH1, AP4B1, CD68, AP1M1, CTSF, CTNS, MCOLN1, HDAC6, NAGPA, PLEKHM2, ATP6V1H, ATP6V0A2, PLEKHM1, CTSC, MYH9, ARF1, LAMP3, FES, LRRK2, SPHK2, GLB1, IL4R, CLTB, AP3S2, GNPTG, GALC, SNX4, NAGA, HEXA, HMOX1, LAPTM4B, SLC11A2, CPLX2, PIP4K2A, NPC2, BORCS6, STXBP2, AP3B2, CTSB, SNX16, MANBA, LAT, CHGA, RAB34, GCC2, BLOC1S2, CLTA, IL4, LAMTOR1, SPAG9, LGMN, NEU1, ZFYVE16, SYK, LYN, AP1S3, LAPTM5, VPS4A, CBL, PLA2G3, GBA1, HEXB, LGALS9, SORT1, RAB7A, GGA3, NEDD4, HYAL1, BLOC1S1, MAP1LC3A, BORCS5, ATP6V0D2, CLTCL1, GUSB, ENTPD4, TCIRG1, SGSH, KIT, NAPSA, GNPTAB, TMEM106B, ABCA2, ATP13A2, HPS6, PIK3CD, BLK, TFEB, CTSE, MILR1, MAN2B1, FOXF1, CTSL, SMPD1, FTL, CTSO, SLC17A5, PTGDR, CLN3, CD300A, GGA1, ATP6V0B, PPT1, RUBCNL, IDS, CLTC, AP3S1, ADGRE2, ATP6V0A4, PTGDS, ATP6V0C, AGA, FUCA1, GALNS, PIK3C3, HSPA8, NDEL1, LAMP1, FERRY3, ATP6V0A1, AP1B1, RAC2, SNAP23, ACP2, SORL1, PIP4K2B, ARSG, ARSA, PSAPL1, CTSG, SCARB2, ATP6AP1, ATP6V0D1, FER, AP4E1, S100A13, CLN5, IGF2R, ABCB9, PSAP, KXD1, NAGLU, PDPK1, LAT2, DNASE2, LIPA, AP1G1, GNS, SQSTM1, NCOA4, KIF1B, VPS33A, AP4S1, CTSW, AP1M2, AP3D1, CD164, MRGPRX2, RAB3A, CLU, CLNK, NPC1, CTSK, IL13RA2, M6PR, CTSH, CD84, GLA, CTSD, GM2A, DEF8, VPS33B, MFSD8, FLCN, PIK3CG, VAMP8, MT3, SLC11A1, ATP10B, ARSB, HGS, FGR, NR4A3, AP3M1, GATA2, STXBP1, AP4M1, BTK, GGA2, AP3B1, LAMP2, CTSV, IL13, IDUA, DNASE2B, FTH1, UNC13D, MAP6, PIP4P1, CD63, GAA, PPT2, TSLIG3A, SUMF1, CTSA, PLA2G15, AP1S1, ACP5, HGSNAT, SNAPIN, GAB2, TPP1, VAMP7

Column: jitc-12-10-s002.xlsx-Supplementary_Table_2-Unnamed_10
Genes (6): CHUK, CA9, IKBKG, IKBKB, RELA, NFKB1

Column: jitc-12-10-s002.xlsx-Supplementary_Table_2-Unnamed_12
Genes (23): ELANE, MPO, PLA2G7, TGFB1, CDK6, CXCL8, NOX3, PRTN3, PRKCZ, NOX4, PRKCA, MYD88, CSF3, CXCL1, HMGB1, CTSG, NOX1, MMP9, AGER, TLR2, GSDMD, PADI4, PRKCB

Column: jitc-12-10-s002.xlsx-Supplementary_Table_2-Unnamed_13
Genes (34): CASP8, PRF1, IL1B, P2RX7, CD4, IFNGR1, CXCR3, TNF, IL10, CD8A, IL17A, MYD88, IFNG, NT5E, BAX, FOXP3, CD8B, EIF2AK3, IL1R1, IL6, HMGB1, NLRP3, PIK3CA, PDIA3, CALR, ATG5, IFNB1, LY96, IL17RA, CASP1, ENTPD1, IFNA1, HSP90AA1, TLR4

Column: jitc-12-10-s002.xlsx-Supplementary_Table_2-Unnamed_14
Genes (321): E2F1, TLE5, CAV1, NOX4, BAK1, TP53, PPP2R2A, PRKACA, PDGFRB, MCL1, GLUD1, DAPK1, EZH2, SP1, S100A4, FASN, PDK4, PYCARD, CD36, OLFM3, UBE2C, PTEN, SLC2A1, BAD, FN1, TLE1, PPARG, BAG1, CSNK2A1, CBL, KDM3A, THBS1, SIK2, ITGA5, CDH3, PRKCA, HTRA1, GLO1, PTPN11, PRKCQ, CDH1, HMCN1, CASP10, CYCS, EPHA2, RHOA, MYC, FASLG, ITGB1, COL4A2, TNFRSF10B, ANGPTL2, CXCL8, EEF1A1, ARHGEF7, BSG, ZEB2, HMGA1, CD44, CEACAM6, CCAR2, STK11, CHEK2, ZNF304, PPP2CA, MET, BRCA2, ITGA6, BRMS1, MAPK1, ATF4, TGFB1, YAP1, COL13A1, ZEB1, LTB4R2, LAMA3, MYBBP1A, ABL1, SPIB, PTK6, DAPK2, CDK11A, HRAS, ITGA2, SIRPA, PIK3R2, IQGAP1, ITGB4, CD24, CEBPB, TIMP1, CDH2, MMP11, SRC, HAVCR2, EDA2R, BIRC3, ITGAV, SPINK1, TRAF2, PPP2R1A, PLAU, LAMB3, HIF1A, MMP2, PAK3, IL17A, FAS, CD151, TCF7L2, MYH9, EGF, MMP13, CASP6, FGF2, SIRT1, LTF, BCL2L11, PDCD4, PIN1, MMP9, GLI2, RAC1, CASP8, STAT3, PLK1, PPP1R13B, MDM2, CDK11B, CCN6, RELA, RAD9A, PTHLH, BIRC5, CCR7, TNFSF10, DOCK1, MEGF11, MAPK8, PIK3R1, SESN2, MYO5A, YWHAZ, TLN1, ROCK1, SKP2, ABHD2, ABHD4, PIK3CA, CTTN, TSG101, FADD, CTNNB1, EPHB6, ITGA4, CPEB2, NRAS, ANKRD13C, ITGA8, PLG, BAX, NTRK1, CASP9, LAMC2, TPM1, CASP3, CEACAM3, EDIL3, SIK1, BCL2L1, PTRH2, IFI27, SIRT3, HK2, NQO1, MTOR, LGALS3, PRDX4, KRAS, PPP2R2D, CDKN1B, PTPN1, CEACAM1, CEACAM5, SERPINA1, IGF1R, PRP4K, CXCR4, MNX1, RB1, MSLN, BNIP3L, CDCP1, MAVS, EIF2AK3, SDCBP, VTN, TNFRSF1A, BCAR1, LGALS1, PBK, ITGB3, NOTCH3, KLF12, KL, SHC1, PTK2B, PRKCI, BDNF, HGF, SEMA7A, NOTCH1, CLU, PLAT, PAK2, CDKN2A, CLDN1, LATS1, MUC1, SESN1, MGAT5, CALR, ITPRIP, HMOX1, IL1RAP, SFN, HRC, CFLAR, PARP1, ZNF32, VEGFA, ADCY10, CCN2, BRAF, CRYAB, RAF1, AR, BST2, GRHL2, BID, IGF1, SMAD4, CXCL12, TRIM31, PIK3CG, SNAI2, CSPG4, BCL2, AFP, TLR3, HSP90B1, PTK2, PAK1, TUBB3, AKT1, VPS37A, AKT2, NFE2L2, PTGS2, DAP3, CDKN3, PDGFB, GDF2, NTF3, ETV4, RANBP9, MTA1, PLAUR, APOBEC3G, INHBB, CEMIP, MAPK3, CCN1, PHLDA2, MAPK11, CDKN1A, EGFR, MAP2K1, NAT1, LRP1, TNFRSF12A, LPAR1, BCL2L15, SESN3, LMO3, PPP2R5A, RBL2, ELK1, ERBB2, ANXA5, RHOG, CTNND1, RPS6KB1, PIK3CB, ZBTB7A, ITGA3, RHOB, NTRK2, ANGPTL4, XIAP, PIK3R3, TWIST1, SATB1, CPT1A, CCND1, KDR, MTDH, SOD2, BNIP3, AKT3, PAK4, EEF2K, ILK, CD63, BMP6, BMF, RIPK1, CCDC178, ELANE, IL6

Column: jitc-12-10-s002.xlsx-Supplementary_Table_2-Unnamed_15
Genes (65): PDCD6IP, ATF6, CSF1, RYR2, INSRR, HSPB8, PLPP2, CTDSP2, NT5C, RNF181, MCU, ATP23, PEBP1, ERN1, HSPA5, MAP2K2, PDCD5, MAPK8, MARK4, MAPK1, HACD2, MKNK2, SSTR5, SSTR3, ITPR3, AKT1, IGF1R, USP10, LCK, TAAR5, GPR15, CASP3, XBP1, CDKN3, CAMK2B, CASP4, CFD, MAPK14, PI4KB, CCR4, RYR1, TNFRSF19, PRAG1, UBE2U, CDK4, G6PC2, NFKB1, DSTYK, EIF2S1, LPAR1, TAAR9, UQCRC1, MYLK, PRKACG, CASP9, TP53, PRKAG3, ADGRG1, GPR153, PPP3CA, DDIT3, TNK2, CASP7, PHB1, RGR

Column: jitc-12-10-s002.xlsx-Supplementary_Table_2-Unnamed_16
Genes (7): GIT1, MET, MTOR, PFKFB3, ARF6, RAC1, CSNK2A1

Column: jitc-12-10-s002.xlsx-Supplementary_Table_2-Unnamed_17
Genes (23): LPAR2, MCOLN1, TP53, AURKA, CTTN, EZR, MAP1LC3A, PTK2, MRTFA, MTOR, CTNNA1, GZMB, PIKFYVE, PCK2, RHOA, AR, ROCK1, CXCL8, KIF2C, MTUS2, FOXO1, DIAPH1, TNFSF10

Column: jitc-12-10-s002.xlsx-Supplementary_Table_2-Unnamed_18
Genes (1133): TIMM13, ACSS3, ARMCX1, SLC25A15, CHPT1, MCCD1, COA6, PRELID1, IARS2, FKBP8, TSPO, STOM, TIMM10B, MPC1, SDHB, CMC2, NDUFB2, BAD, NBR1, NAXD, SCO1, GCAT, PPIF, RDH14, SMIM8, MGME1, COX8A, HIBCH, NLRX1, SFXN1, NNT, IDH3G, ANTKMT, COMTD1, SARS2, PRDX4, PCCA, ACADL, RAB5IF, YBEY, MRPS5, NAXE, DLD, KGD4, PHB2, ATP5F1A, FIS1, MIX23, AGK, PARK7, MRPS31, ECHDC3, SAMM50, BDH1, ECHDC1, TIMMDC1, EXOG, ALDH5A1, NAGS, MTFR1L, ATAD1, MTERF4, SLC25A33, BCS1L, COQ2, PANK2, COA4, ABCD2, PAM16, COA7, MRPL44, CYP27B1, UQCRH, ALDH18A1, OXCT1, MRPL10, PRDX3, COX6A2, CMC1, TRMT10C, FAM185A, MRPL28, ATPAF1, C2orf69, MT-ND5, AIFM3, PDE2A, CMPK2, LYRM9, TK2, MICU3, STYXL1, MPV17L, ENDOG, SLC25A23, LETM1, COX7C, CPS1, ME2, UNG, SLC25A10, MAOB, HSDL2, SUCLA2, NIPSNAP3B, BOK, TRIAP1, MRPL53, SLC25A25, GPAM, AFG3L2, MRPL32, HMGCS2, MRPL19, COA8, METAP1D, MYO19, FHIT, CLPB, ABCB10, POLRMT, ATP5MF, COX5A, UCP3, PTRH1, HDHD3, ECHS1, FOXRED1, COX19, MTG2, CMC4, HINT3, ALDH7A1, LARS2, MARS2, MCCC2, BNIP3, FKBP10, SDR39U1, PTPMT1, PRKN, NDUFA9, PCBD2, CYP11B2, BCKDHB, SHMT2, LONP1, ISCU, DMAC2, NDUFB5, PNPLA8, ACAA2, DNAJC30, DHX30, VDAC2, GPT2, DARS2, ACSL6, IMMP2L, GOLPH3, ACLY, PDHA1, NDUFAF1, TACO1, DBI, OCIAD1, SUCLG1, FASN, TOMM7, SLC25A6, HIBADH, ATP5F1D, TRIT1, NSUN4, ACSM2A, MICU2, SLC25A47, SUPV3L1, TRAP1, OTC, LDHB, SLC25A24, MRPL52, ETFDH, ECH1, PTRH2, FASTKD1, ATP5MC3, HIGD2A, TST, TIMM17B, IBA57, PMAIP1, PIGBOS1, GUK1, SLC25A12, ADCY10, PAICS, TOMM40, COASY, FASTKD3, MRPS27, OXA1L, MTARC1, TTC19, YME1L1, BCL2L2, SDHAF3, ME3, SNAP29, GLRX2, GLS2, SDSL, GRHPR, SLC25A22, SPHKAP, GDAP1, SFXN3, MRPL17, DDX28, MIMS2, ETFB, MRPL4, ADCK2, MRPL46, NDUFS5, NGRN, MPC1L, ACAD11, FXN, CYP24A1, COA3, NDUFAF4, MRPS21, ACADM, COX18, CRAT, CYB5R3, NDUFAB1, NADK2, COQ7, ATP5MG, SDHD, ACAD9, PDK4, PDPR, SLC25A32, CHCHD2, POLDIP2, PPA2, MRPL55, PRIMPOL, KMO, BCL2L1, NDUFV1, RTL10, PNKD, MRPL33, NMNAT3, PRODH2, IMMT, ATPSCKMT, MRPS22, CPT1A, ARG2, ATAD3B, ROMO1, CHCHD10, GLOD4, POLQ, MPV17, NUDT2, PYCR1, CBR3, ALDH9A1, MTHFD2L, MRPS9, CYP11A1, OGG1, PRELID2, PRODH, MIGA2, MRPS15, DMAC2L, MAOA, ISCA2, ATP5F1C, CYP11B1, SLC25A13, AARS2, ACSM3, ATP5PO, HARS2, PRELID3B, SLC25A43, SLC25A16, NSUN3, NUDT9, GPX4, COX8C, TIMCC, TRUB2, MTERF1, SLC25A45, TIMM8B, NDUFB1, FLAD1, CKMT2, LDHAL6B, MRPL27, SPATA19, OXCT2, MRS2, CHCHD6, STOML2, SEPTIN4, GFER, ALDH1B1, GRPEL1, AGMAT, TIMM50, IDE, CASP3, AK2, PDHA2, MTCH2, PTGES2, ETFRF1, POLG, TFAM, HTD2, ACOT7, MRPL14, TOMM34, PLPBP, MTHFD1L, METTL15, PLSCR3, ATP5MK, PLGRKT, DHRS7B, HINT2, DNAJC11, CYCS, ALDH6A1, RECQL4, NT5M, NUDT13, PINK1, PARS2, LYRM4, NRDC, DAP3, MRM2, CLYBL, FDPS, GSR, THEM4, PRSS35, FASTKD5, GUF1, ALDH4A1, SND1, MICU1, RNASEH1, MRPS12, ECSIT, AFG1L, NUDT6, AKR1B10, ACSM5, CISD1, CARS2, TSFM, NDUFB8, MRPL18, MOCS1, MRPS24, MSRB3, ACADVL, PCK2, TSTD1, CLPP, YARS2, CPT1B, ABHD11, RPUSD3, ELAC2, AK4, BID, MTHFS, MTRF1L, CLPX, ACACA, D2HGDH, TOMM70, AKAP10, EHHADH, DNAJC4, PICK1, DNM1L, NDUFC1, HSD17B10, OSBPL1A, TUFM, ATP5PF, HAGH, SLC25A46, TOMM20, COQ6, CHDH, MPC2, USP30, VDAC3, NFS1, DHRS4, MCCC1, ARMCX2, HCCS, HSD17B4, DCXR, ACAD8, COQ9, ALDH1L2, CYP27A1, PTCD1, NUDT19, ACAT1, PRKACA, LYRM1, SURF1, PMPCB, C15orf61, AIFM2, RSAD1, ACACB, GADD45GIP1, MRPS33, MLYCD, PET117, SQOR, AGXT, ALKBH1, MRPL12, FAHD1, MRPL54, TXNRD2, THNSL1, PMPCA, MRPS2, TMLHE, TIMM22, SDHC, CDK5RAP1, GTPBP6, AHCYL1, PDSS1, HSPE1, RARS2, SLC25A51, NDUFA8, CCDC90B, MTHFD2, NDUFA5, TMEM186, CPT2, THG1L, PISD, TRMU, PYURF, SARDH, PEX11B, NOCT, ADCK5, PHYH, SIRT3, TMEM11, HSD17B8, MRPS23, MT-ND3, MRPL9, SPG7, NDUFC2, SUCLG2, TRMT2B, RAB24, TFB2M, EPHX2, NUDT8, MAIP1, MRPS11, C8orf82, SERHL2, SMIM20, ACSL1, ACOT9, ACSM1, ABCB7, NT5DC3, MRPL37, MAVS, NDUFS6, TXNRD1, LACTB2, WARS2, UQCRFS1, SUGCT, ACOD1, DMAC1, ALAS1, MTFP1, SLC25A42, MT-ND2, COQ5, MRPL34, METTL5, BCL2L10, TOMM22, RMND1, SOD2, SLC25A36, FDXR, ABCD1, MRPS16, MTRES1, NDUFA13, ABCA9, COX6B2, NDUFS7, NDUFB6, APEX1, MRPL3, MRPS34, TIMM23, ACOT11, ERAL1, NDUFB10, LETM2, MRPL23, MRPL35, MTFR2, ACOT2, SFXN2, MRPL58, SETD9, PTCD2, GLRX5, LETMD1, MRPL57, MRPS25, UQCRB, NFU1, REXO2, CHCHD7, COX7B, NDUFAF5, ATP5MF-PTCD1, MRPL21, HMGCL, FASTK, LYPLA1, OXR1, SLC25A14, C6orf136, CHCHD4, CPT1C, GPD2, PTCD3, MTARC2, GTPBP3, FTMT, APOOL, CRY1, IFI27, TMEM70, DNAJC28, SLC25A4, MTX2, NDUFAF2, NDUFS8, MECR, ACAA1, LIPT2, PNPT1, MDH2, NDUFB4, MGARP, IDH3A, FDX2, BNIP3L, ACSM2B, OGDH, SUOX, METTL8, HEMK1, MRPL13, COQ4, MUL1, SIRT4, GLYCTK, AASS, IVD, POLB, PRDX5, LIAS, ETHE1, UQCC3, MRM1, SPATA20, NDUFS4, ANGEL2, NIPSNAP2, GHITM, TEFM, RTN4IP1, HPDL, MRPL24, MTFR1, HIGD1A, SLC25A19, ETFA, MTO1, NDUFV3, NUBPL, NEU4, XPNPEP3, ACSS1, COQ10A, SYNJ2BP, MCUR1, MYG1, MRPL2, SLC25A37, ACADSB, MCRIP2, MRPS7, POLG2, AGXT2, NME4, QRSL1, YRDC, TOMM5, NIT2, FECH, TCAIM, TMEM126B, COX14, PITRM1, HSPD1, PPOX, DUT, FBXL4, COXFA4, NOA1, MGST3, FABP1, MRPS35, GCSH, FUNDC1, MRPL20, DMPK, IDH3B, SLC25A35, UQCC1, AUH, MRPL36, UCP1, MRPL30, NDUFB11, OPA1, OPA3, PGS1, MFF, NDUFB9, RBFA, COX11, ACCS, C5orf63, MCEE, MT-ND1, CISD3, MTX3, COXFA4L3, PET100, MT-CO3, BIK, COX15, LRPPRC, MRPL40, TIMM17A, MT-ATP8, TOP1MT, CKMT1B, ARF5, PNPO, HADHB, MRPL49, SLC25A29, METTL4, KYAT3, ALAS2, COX6B1, HSCB, TOMM40L, MRPS18C, ACSF3, SELENOO, BAX, PDK1, FASTKD2, TIMM21, ACADS, NUDT5, MRPL41, MRPL51, NDUFA1, TMEM205, BCL2L11, UQCR10, PDSS2, COX4I2, SLC25A31, NSUN2, CHCHD3, MMUT, EARS2, ISOC2, MRM3, FUNDC2, MRPL42, ATP5ME, FAM162A, MACROD1, ATPAF2, DNAJC19, AURKAIP1, VARS2, SLIRP, C1QBP, ARMCX3, HTATIP2, DNLZ, SSBP1, SLC25A11, DLST, PUSL1, BCL2L13, DHODH, BLOC1S1, UCP2, SFXN4, MT-ND4, ETFBKMT, PHB1, MT-ATP6, CA5B, RCC1L, AMT, MCUB, SLC25A40, PTGR3, ACSF2, SLC25A52, CROT, CASP8, SLC25A48, MRPL11, NME3, NDUFS1, UQCC4, BCL2A1, DECR1, BCL2, MRPS18A, BAK1, PDP1, DNA2, MALSU1, CRLS1, SLC25A20, UQCRC2, MTRFR, MRPL38, UQCC2, COX5B, ATAD3A, PIF1, SLC25A41, BCKDHA, AADAT, PUS1, IDI1, COMT, CASP9, MT-CO2, AIFM1, GSTK1, SCP2, OMA1, RFK, UQCRQ, METTL17, MIEF2, MRPL45, CHCHD5, MTG1, HDHD5, MRPS10, TIMM10, SLC25A26, PPTC7, MT-CYB, MRPS28, ATP5F1E, ECI2, MARCHF5, MCL1, GFM2, BOLA1, UQCRC1, ALDH2, SPR, COA1, AKAP1, PREPL, ATP5PB, UQCR11, NDUFS3, PDE12, RIDA, AK3, BCAT2, FTH1, LDHD, LIG3, MICOS10, COX7A1, GFM1, PDHX, GARS1, TRMT5, PDK2, SLC25A53, GRSF1, SLC25A30, ARL2, ATP5PD, GTPBP10, MMAB, DHRS2, ABCD3, ALDH1L1, CYB5B, CYC1, TDRKH, VDAC1, MTRF1, LIPT1, FAHD2A, CHCHD1, TMEM14C, MT-ND6, TOMM6, COX7A2L, EFHD1, TRMT61B, GLDC, CS, SOD1, MGST1, SLC25A39, NDUFA11, FARS2, DGUOK, RPUSD4, NDUFAF3, HTRA2, MUTYH, ALDH3A2, TAMM41, PRDX2, SLC30A9, ATP5F1B, NDUFB7, HSPA9, MSRA, VWA8, ARMCX6, NDUFA12, LAP3, PRORP, GATC, MMADHC, DNAJA3, NIF3L1, OAT, CCDC127, DIABLO, CA5A, BBC3, SLC25A34, MISO1, TOMM20L, SDHAF2, COX16, TRNT1, PDP2, SDHAF1, MRPL22, AGPAT4, SDHA, DGLUCY, DCAKD, PXMP2, LYRM7, MCU, SPRYD4, GPAT2, FASTKD4, ACOT13, MIMS1, BCO2, APOO, NDUFA10, COA5, COQ8A, DTYMK, TWNK, MTX1, CEP89, OXSM, KARS1, TRMT1, NDUFA2, TFB1M, RDH13, PDF, ECHDC2, GCDH, NT5DC2, OXNAD1, COQ8B, FPGS, MRPL1, COQ3, PARL, NDUFA6, MIGA1, SLC8B1, THEM5, GATD3, LYPLAL1, MICOS13, MRPL50, PYCR2, MTFMT, NDUFS2, TMEM177, SERAC1, MT-ND4L, OXLD1, BCKDK, SCO2, SLC25A21, MPV17L2, MRPL39, SPTLC2, MIEF1, MPST, ABAT, RHOT1, TXN2, MRPS30, NIPSNAP1, SLC25A1, SDHAF4, PABPC5, ATP5MC2, GPX1, DBT, SPIRE1, GLYAT, GOT2, PDHB, MMAA, SLC25A18, AGPAT5, MCAT, ECI1, NDUFAF6, MSRB2, CRYZ, SIRT5, TOP3A, FDX1, STARD7, NLN, GRPEL2, CAT, COX6A1, ACAD10, MTCH1, PLD6, MRPL47, MRRF, GLUD2, DUS2, TARS2, CKMT1A, HAO2, PC, RHOT2, GLUD1, NME6, NDUFAF7, LACTB, PGAM5, MTERF3, DNAJC15, NDUFV2, SMDT1, QTRT1, MRPS18B, ABCB6, MTIF2, ASPNAT, IMMP1L, PXMP4, HADHA, PRDX6, RMDN3, SLC25A5, CBR4, ATP5IF1, ACO2, MRPL16, OSGEPL1, L2HGDH, QDPR, PPM1K, ACSM4, NDUFAF8, NDUFA7, ARMC10, FH, MTERF2, TIMM8A, LYRM2, SFXN5, COX6C, MIPEP, MFN1, PRELID3A, BOLA3, COX20, TIMM9, COX17, ISCA1, NDUFA3, MT-CO1, DHRS1, TMEM126A, MRPL43, GLS, MRPL15, HINT1, MRPS14, EXD2, SLC25A3, SLC25A28, NDUFB3, TIMM44, COX7B2, ADCK1, STAR, TIMM29, GATM, ATP5MJ, DHTKD1, MRPS6, CPOX, ATP23, HADH, ACP6, SLC25A27, BPHL, ATP5MC1, NIPSNAP3A, CCDC51, COX7A2, PDK3, HEBP1, NTHL1, AKR7A2, ABHD10, FMC1, MFN2, SLC25A44, MTPAP, STX17, PRXL2A, MRPS17, DELE1, TMEM143, ABCB8, AMACR, NIT1, GATB, ALKBH7, COX10, OCIAD2, COX4I1, ADHFE1, DMGDH, SLC25A38, PCCB, HOGA1, SPHK2, CSKMT, RPIA, VPS13D, COQ10B, TMEM65, MRPS26, OGDHL, GSTZ1, DLAT, NARS2, RMDN1, IDH2, MTIF3, HSDL1, MRPL48

Column: jitc-12-10-s002.xlsx-Supplementary_Table_6-Supplementary_Table_6_92_prognosis-related_MPRGs
Genes (92): TIMM50, PBK, CDKN3, MTIF2, PLAUR, PLAU, ABCD1, AMT, MRPS10, AP1S1, YWHAZ, RECQL4, ARF6, STYXL1, PMAIP1, MTFR1, COX7A2, MRPL27, LYPLA1, AGPAT5, PLK1, UBE2C, PTRH2, POLQ, MCCC2, EZH2, AURKA, ATG5, EIF2S1, MIF, CDH3, SKP2, TIMM8B, PAICS, CDCP1, DTYMK, SDSL, EHHADH, NME4, GAPDH, NDUFB4, SFN, MRPL47, KIF2C, EIF4G1, TUFM, NRAS, TUBB3, ITGA2, LDHD, BIRC5, ORMDL3, AURKAIP1, MTCH2, STAT1, SPTLC1, TOMM34, RIPK2, MRPS7, LAMC2, FASTKD2, TRIM31, HMGA1, BRCA2, TNFRSF12A, RAC1, CDK5, SFXN1, LAMB3, COQ5, PARL, MRPL3, PHLDA2, MRPL42, CHCHD3, BID, COX5B, GNAI3, ADRB2, CHCHD2, CTSG, CDK5R1, SSBP1, MRPS12, MRPL51, DAPK2, MRPL15, ADHFE1, TOMM22, COX6B2, SLC2A1, HSPD1
